Gene lists read by software from the paper's tables and supplementary files (Rummagene). Names were converted to human gene symbols, whatever the organism studied; row order is not kept.

Genes (7): ANGPTL4 CYP1A1 SLC24A1 PNPLA2 GAPDH FADS2 CYP1A2
Column: mmc8.docx-0-Gene

Paper: PMC11456861
